Paper: PMC7969999
Source: Rummagene, which extracts columns of genes from supplementary tables. Genes are given as human symbols even where the study used another organism, and not in the table's order.

Column: Data_Sheet_2.xlsx-Table_S2-Supplementary_table_2_transciptomics_results_of_30_randomly_selected_genes
Caption: The primers used were constructed by Genechem Technologies (Shanghai, China) and were included in **Supplementary Table 1**  Click here for additional data file
Genes (30): NREP, SLITRK6, CORO2A, RNASE4, PLAUR, CD82, RAB26, FOS, CXCL2, ETS1, TGFBR1, FLRT2, SNAI2, COL9A3, CAPN11, WWC3, SPHK1, EGFR, ICAM1, CTSL, CAPN2, MMP1, PPP1R3C, HBEGF, VWA1, RDM1, H4C3, SIAE, MND1, HMOX1

Column: Data_Sheet_2.xlsx-Table_S3-Supplementary_table_3_Univariate_Cox_analysis_of_anlotinib-regulated_genes_in_the_TCGA_PAAD_and_GSE62452_datasets
Caption: The primers used were constructed by Genechem Technologies (Shanghai, China) and were included in **Supplementary Table 1**  Click here for additional data file
Genes (28): CDK1, LMNB1, AFAP1, PERP, MELK, ASF1B, CCNA2, KIF11, CRABP2, NCAPH, NEK2, PRKDC, PCLAF, BUB1, KIF2C, PRDM1, ARF6, MCM6, TTK, SOX4, SACK1D, NRM, PRC1, UBE2C, NUSAP1, PLK1, AURKB, TOP2A
